Paper: PMC11424609
Gene lists read by software from the paper's tables and supplementary files (Rummagene). Names were converted to human gene symbols, whatever the organism studied; row order is not kept.

Column: DataSheet1.pdf-0-Gene_name
Genes (38): B2M BCL2 CD274 CD3E CD4 CD40 CD74 CD8A CSF1R CTNNB1 CXCL10 CXCL9 EPCAM FAS FOXP3 GZMB HAVCR2 ICAM1 ICOSLG IDO1 IFNAR1 IL15 ITGAM ITGAX ITGB2 LAG3 MS4A1 NKG7 PSMB10 PTPRC STAT1 STAT2 STAT3 TBX21 TIGIT TNF TNFRSF9 VEGFA

Column: DataSheet1.pdf-1-IFNG
Genes (43): AKT1 ARG1 B2M BATF3 CCL5 CCND1 CD27 CD276 CD40LG CD44 CD47 CD68 CD74 CD86 CMKLR1 CSF1R CTLA4 CXCL10 CXCL9 CXCR6 DKK2 HIF1A HLA-E ICAM1 IDO1 IFNGR1 IL12B IL6 ITGAV ITGB2 ITGB8 LY6E MKI67 PDCD1 PDCD1LG2 PECAM1 PSMB10 PTEN PTPRC STAT1 STAT2 STAT3 VSIR

Column: DataSheet1.pdf-2-NKG7
Genes (46): AKT1 BATF3 BCL2 CCND1 CD27 CD276 CD3E CD4 CD40 CD40LG CD44 CD47 CD68 CD86 CD8A CMKLR1 CTLA4 CTNNB1 CXCR6 EPCAM FAS FOXP3 GZMB HAVCR2 HIF1A HLA-E ICOSLG IFNAR1 IFNG IFNGR1 IL15 ITGAM ITGAV ITGAX ITGB8 LAG3 MKI67 MS4A1 PDCD1LG2 PECAM1 TBX21 TIGIT TNF TNFRSF9 VEGFA VSIR

Column: DataSheet1.pdf-3-PDCD1
Genes (41): ARG1 BCL2 CD274 CD3E CD4 CD40 CD68 CD86 CD8A CTNNB1 CXCL10 CXCL9 CXCR6 DKK2 EPCAM FAS FOXP3 HAVCR2 ICAM1 ICOSLG IDO1 IFNAR1 IFNG IL12B IL6 ITGAM ITGAX ITGB2 LAG3 MS4A1 NKG7 PDCD1 PDCD1LG2 PTEN PTPRC STAT3 TBX21 TIGIT TNF TNFRSF9 VEGFA

Column: DataSheet1.pdf-4-CCND1
Genes (39): AKT1 ARG1 B2M BATF3 CCL5 CD27 CD276 CD3E CD40 CD40LG CD44 CD47 CD68 CD74 CD8A CMKLR1 CSF1R CTLA4 CTNNB1 CXCL10 CXCL9 GZMB HIF1A HLA-E IFNGR1 IL15 ITGAV ITGAX ITGB2 ITGB8 LY6E MKI67 NKG7 PECAM1 PSMB10 STAT1 STAT2 TIGIT VSIR

Column: DataSheet1.pdf-5-PTPRC
Genes (46): ARG1 BATF3 BCL2 CCND1 CD27 CD274 CD276 CD4 CD40LG CD44 CD47 CD86 CMKLR1 CTLA4 CXCR6 DKK2 EPCAM FOXP3 GZMB HAVCR2 HIF1A ICAM1 ICOSLG IDO1 IFNAR1 IFNGR1 IL12B IL15 IL6 ITGAM ITGAV ITGB8 LAG3 MKI67 MS4A1 PDCD1 PDCD1LG2 PECAM1 PSMB10 PTEN STAT3 TBX21 TNF TNFRSF9 VEGFA VSIR

Column: DataSheet1.pdf-6-IFNG
Genes (43): AKT1 B2M BATF3 BCL2 CCL5 CCND1 CD27 CD3E CD40 CD44 CD47 CD68 CD74 CD8A CSF1R CTNNB1 CXCL10 CXCL9 FAS FOXP3 GZMB HAVCR2 HLA-E ICOSLG IDO1 IFNG ITGAX ITGB2 LAG3 LY6E MKI67 MS4A1 NKG7 PDCD1 PSMB10 PTEN PTPRC STAT1 STAT2 STAT3 TIGIT VEGFA VSIR

Column: DataSheet1.pdf-7-KRT
Genes (39): ARG1 CCL5 CD274 CD276 CD3E CD4 CD40LG CD68 CD74 CD86 CD8A CMKLR1 CTLA4 CXCL9 CXCR6 DKK2 EPCAM FAS FOXP3 HIF1A ICAM1 IFNAR1 IFNGR1 IL12B IL15 IL6 ITGAM ITGAV ITGAX ITGB8 NKG7 PDCD1LG2 PECAM1 PTEN PTPRC TBX21 TIGIT TNF TNFRSF9

Column: DataSheet1.pdf-8-CD274
Genes (45): AKT1 ARG1 B2M BATF3 CCND1 CD27 CD276 CD40 CD40LG CD44 CD47 CD86 CMKLR1 CSF1R CTNNB1 CXCR6 DKK2 EPCAM FAS GZMB HIF1A HLA-E ICAM1 ICOSLG IDO1 IFNG IFNGR1 IL12B IL15 IL6 ITGAV ITGB2 LY6E MKI67 MS4A1 PDCD1 PDCD1LG2 PECAM1 PSMB10 STAT1 STAT2 STAT3 TNFRSF9 VEGFA VSIR
